Source: Rummagene, which extracts columns of genes from supplementary tables. Genes are given as human symbols even where the study used another organism, and not in the table's order.

Genes (251): WAC RPS23 ACTG1 FUBP1 SLC3A2 TBCB NUMB RACK1 POLD3 PCMT1 CAST TARS1 PTBP1 CRKL TXNRD1 DNAJC17 TCERG1 RPL13 PPIL3 NPM1 RPS3A TTC33 USP15 ALG13 KRT18 IPO7 EEF2 RBM26 TRIM28 FLNA CNN2 RUVBL1 CHMP4B GTF2E2 C1orf174 HDGF GLOD4 S100A6 SBSN PPME1 DNAJC8 DDX46 RPL21 ASF1B PCBP1 RPL18A UBAP2L PRMT7 ANXA1 GPC1 RTF1 NASP XRCC6 DFFA UBE2M RAN CALML5 STRAP TSLIG2 PDLIM5 DSG1 USP14 PCCA DDX59 PPP1R10 CIAPIN1 NUDT5 EDF1 DDX42 RANGAP1 TUBA1B LASP1 SERPINB3 CDK7 SNW1 ZC3H4 CCDC43 GTF2A1 SPTBN2 PAPOLA EFHD2 LARP1 EIF5 PPP1R11 PDAP1 FUS NUFIP2 MB AHNAK DIDO1 ZBTB33 NANP PRDX1 C9orf78 STMN2 DHX15 SMNDC1 MAP4 ZC3H11A LZIC KRT2 TCOF1 WDR70 CDA BUD31 RPA1 SUGT1 ZYX THOP1 FEN1 RFC1 PGAM1 DCD ANP32E THOC2 LMNB1 SEPTIN9 SDCBP DNAJB1 RBM33 PYM1 CCDC25 GPKOW ZRANB2 TAGLN2 WAPL CDV3 MAGED2 DSC1 THRAP3 CUL4B SPAG7 HDLBP NONO DDX17 HCFC1 YKT6 RPL22 WDHD1 PC DBNL CBX3 KIAA1143 RPL29 EPB41 RPS14 RPUSD2 ATP6V1A TIPRL RPL8 COMMD9 AHSA1 XIAP CDK2 PTPN11 PTK2B TALDO1 HSP90AB1 TRIM24 SART3 RPL14 ELOA EIF4B TSR1 APEX1 API5 JUP CPSF6 TRIR CHAMP1 NOLC1 NOPCHAP1 NOSIP FHL1 DUT JMJD1C UBAP2 MKI67 RANBP3 FAM50A GTF2E1 NAP1L1 SRP14 CRK COPZ1 RPS20 GNL3 GTF2F2 FGF2 MRE11 RPL4 PFN1 NAA50 ENO1 EMD SF3B1 TMPO DMD PPIL4 CD44 TAF9 RPS25 CCNK SLC4A1AP COMMD8 SET C1orf52 JPT1 RNMT PPM1G SFPQ SMG7 KHDC4 SYNCRIP TXNDC9 RPL6 CCS SCML2 MEPCE TOX4 RPL27 PHAX EPS15L1 SNRPA1 GMPS PUS7 RTF2 RCC2 WBP11 FLYWCH2 SF1 NUCLEOLIN CORO1C TWF1 CFDP1 PCNP EIF2A NPM3 CD2AP CLIC1 FASN LYPLA2 ZMAT2 SUPT16H STMN1 CCT8 FRG1 SF3A1 PCBP2 MLLT1 RPS7
Column: elife-75545-fig1-data1.xlsx-20210724_plain_matrix_export_Vo-Gene_names
Caption: Raw data of the BioID screening procedure identifying proteins in proximity to fibroblast growth factor 2 (FGF2) in intact cells

Paper: PMC8986318
